Paper: PMC9729304 (part 13 of 25)
Gene lists read by software from the paper's tables and supplementary files (Rummagene). Names were converted to human gene symbols, whatever the organism studied; row order is not kept.

Column: 41467_2022_35043_MOESM8_ESM.xlsx-SD_TGFBRi_cluster9-gene
Caption: cell expressing G2/M cell cycle phase markers (G2/Mhigh) or progenitor-like cells expressing alveolar markers (Elf**5**)  Supplementary Dataset 5
Genes (1094): AADAT, ABHD14B, ABHD17B, ACAA2, ACACB, ACADL, ACKR3, ACLY, ACP6, ACRBP, ACSL1, ACTA1, ACTA2, ACTG2, ACTR2, ACY1, ADAMTS1, ADAMTS9, ADD3, ADGRA3, ADGRL2, ADIPOR1, AEBP1, AFDN, AJUBA, AKAP9, AKR1B1, ALCAM, ALDH2, ALDH7A1, ALDOC, ALKBH5, ALPL, ANGPTL4, ANKRD22, ANO1, ANO6, ANXA1, ANXA11, ANXA2, ANXA4, ANXA8, APOE, AQP5, AR, ARC, AREG, ARF3, ARF4, ARHGAP20, ARHGDIA, ARL13B, ARL4D, ARL6IP5, ARPC1A, ARPC1B, ARPC3, ARPC5, ARRDC1, ARRDC4, ATF3, ATF4, ATF6, ATP1A2, ATP1B1, ATP5F1E, ATP5MG, ATP6AP2, ATP6V1B1, ATP6V1B2, ATRN, ATXN10, AXL, AZIN1, BACE2, BAG1, BAG3, BAMBI, BASP1, BAZ1A, BCAM, BCHE, BCKDHB, BCL7C, BCO2, BEX3, BHLHE40, BIRC2, BMP7, BOD1L1, BOK, BPGM, BRD1, BRMS1, BSPRY, BTG2, BTN1A1, BZW1, BZW2, C1GALT1, C1R, CABCOCO1, CACNA2D1, CALD1, CALM2, CALML3, CALU, CAMK2G, CAMK2N1, CAMK4, CAPG, CAPZA2, CAPZB, CARHSP1, CAV1, CAVIN1, CAVIN3, CBFB, CBLC, CCDC107, CCL2, CCN2, CCND1, CCNG2, CCNL1, CCT2, CCT3, CCT4, CCT7, CCT8, CD14, CD164, CD164L2, CD200, CD24, CD302, CD320, CD48, CD59, CD74, CD81, CD82, CD9, CD99, CDC37, CDC42EP1, CDC42EP3, CDC50B, CDCP1, CDH1, CDH13, CDK2AP2, CDKN1B, CDKN1C, CDO1, CEACAM1, CEBPA, CEBPB, CEP164, CEP85L, CFI, CGNL1, CHAC1, CHI3L1, CHIC2, CHST1, CIAO2B, CIB2, CIRBP, CISD2, CISH, CITED1, CKB, CKS2, CLCA1, CLDN3, CLDN4, CLDN7, CLIC1, CLINT1, CLSTN1, CLTA, CLU, CMPK1, CMTM8, CNBP, CNKSR1, CNN1, COL14A1, COL16A1, COL17A1, COL18A1, COL4A1, COL4A2, COL4A5, COL5A2, COL7A1, COL9A2, COMT, COX5A, COX6A1, COX8A, CP, CPM, CPNE8, CRABP2, CRB3, CREB5, CRIP1, CRIP2, CRYAB, CSAD, CSN1S1, CSN2, CSN3, CSRNP1, CSRP1, CST6, CSTB, CTBP2, CTNNAL1, CTNNBIP1, CTSA, CTSB, CTSC, CTSD, CTSE, CTSH, CTSL, CTTNBP2NL, CXADR, CXCL1, CXCL10, CXCL14, CXCL16, CXCL2, CXCL3, CYB561, CYB5A, CYCS, DAAM1, DAB2, DACT3, DAD1, DAPK1, DDIT3, DDOST, DDT, DECR1, DEK, DERA, DERL1, DHRS7, DKK3, DLK2, DLL1, DNAJA1, DNAJA2, DNAJB1, DNAJB4, DNAJC21, DNAJC3, DNPH1, DPEP1, DPYSL3, DST, DUOX1, DUOXA1, DUSP1, DUSP22, DYNLL1, ECHDC1, ECI1, EDF1, EEF1E1, EFHD2, EFNB2, EGFL8, EGR1, EGR2, EHD4, EHF, EID1, EIF1, EIF2S1, EIF2S2, EIF3A, EIF3B, EIF3C, EIF3D, EIF3G, EIF3J, EIF3M, EIF4A1, EIF4A3, EIF4E, EIF4EBP1, EIF4G3, EIF4H, EIF5A, EIF6, ELF1, ELF3, ELF5, EMC6, ENAH, ENC1, ENPP3, EPAS1, EPB41L2, EPCAM, EPRS1, EPS8L2, EPSTI1, ERBB3, ERH, ERRFI1, ETF1, ETHE1, ETV5, EZR, F11R, F3, FABP3, FABP5, FADS1, FAM177A1, FAM20C, FASN, FBLN2, FBXL22, FBXO32, FDPS, FERMT1, FERMT2, FEZ1, FGF1, FGFR2, FGFRL1, FHDC1, FHOD3, FJX1, FKBP1A, FKBP3, FKBP9, FLNA, FLNB, FLT1, FMOD, FOS, FOSB, FOSL1, FOXN3, FOXO1, FOXP1, FRK, FRMD6, FRMD8, FSTL1, FTH1, FUCA1, FURIN, FZD2, G0S2, G3BP1, GABARAP, GABARAPL2, GADD45B, GADD45G, GALNT3, GAR1, GAS1, GAS6, GASK1B, GATD3, GEM, GFUS, GGH, GHITM, GHR, GJA1, GJB2, GK, GKAP1, GLRX3, GLUL, GMNN, GNG13, GNG5, GNL1, GNL2, GOLIM4, GOLPH3, GP2, GPC4, GPM6B, GPSM3, GPX1, GPX4, GPX8, GRPEL2, GSS, GSTA4, GSTO1, GSTP1, GTF2F2, GTF2I, GTPBP4, H1-4, H2AX, H3-5, H4C2, HACD1, HAS2, HBEGF, HDGF, HDGFL3, HECTD1, HES1, HEXIM1, HIBADH, HINT2, HIVEP3, HK2, HM13, HMGCS1, HMOX1, HNRNPAB, HNRNPF, HOOK1, HOPX, HS6ST1, HSD11B1, HSDL2, HSP90AA1, HSP90AB1, HSPA2, HSPA4, HSPA5, HSPA8, HSPB1, HSPD1, HSPH1, HTRA1, ICA1, ICAM1, ID3, ID4, IDH1, IER5, IER5L, IFITM1, IFNGR1, IFNGR2, IFNK, IFRD1, IGFBP2, IGFBP7, IL17B, IL18, IL33, IMPDH2, ING2, INHBB, INKA1, IPO5, IQGAP1, IRAG1, IRF1, IRS2, IRX1, IRX4, IRX5, ISG20, IST1, ITGA1, ITGB6, ITM2B, ITPKC, ITPRID1, ITPRID2, IVNS1ABP, JAG1, JAG2, JAM3, JDP2, JOSD2, JPT2, JUN, JUNB, JUND, JUP, KCMF1, KCNH1, KCNK1, KCNN4, KDELR3, KIT, KITLG, KLF10, KLF16, KLF4, KLF5, KLF6, KLHL29, KRAS, KRT14, KRT15, KRT17, KRT18, KRT19, KRT23, KRT5, KRT7, KRT8, LALBA, LAMB1, LAMB3, LAMC1, LAPTM4B, LARS1, LBP, LCN2, LDHA, LGALS1, LGALS3, LGALS7, LGALS9, LGMN, LHFPL6, LIFR, LITAF, LIX1L, LMO1, LMOD1, LPAR1, LPL, LRIG3, LRRC59, LSMEM1, LSR, LTBP2, LTBP3, LTBP4, LUC7L3, LUZP1, LXN, LYN, LYPD3, MAFG, MAGED2, MAGI3, MAGT1, MAN1A1, MAN2A1, MAN2B1, MANF, MAP1B, MAP3K8, MAP7, MAPKAPK3, MARCKS, MARCKSL1, MAT2A, MATN2, MBP, MCRS1, MDK, MDM2, ME1, MED10, MET, MEX3B, MFGE8, MGP, MGST1, MGST3, MIA, MICOS10, MID1IP1, MIDEAS, MIEN1, MKI67, MME, MMP2, MPC1, MRPL54, MRPS18B, MSRB1, MSRB3, MT-ATP6, MT-ND1, MT-ND2, MT-ND3, MT-ND4, MT-ND4L, MT-ND5, MT2A, MTMR10, MTSS1, MUC15, MYD88, MYH11, MYL6, MYL9, MYLK, MYO6, MYOF, N4BP1, NABP1, NAMPT, NANS, NARS1, NAXD, NBL1, NCOA7, NDEL1, NDFIP1, NDFIP2, NDRG1, NDUFA11, NDUFC2, NECTIN1, NECTIN2, NECTIN4, NEDD9, NEXN, NFE2L2, NFIL3, NFKB1, NFKBIA, NIBAN1, NIFK, NIP7, NIPSNAP3B, NKD1, NMD3, NME1, NME2, NNAT, NOLC1, NOP16, NOP58, NPC2, NPDC1, NPM1, NPTN, NR1I4, NR2C2AP, NR4A1, NR4A2, NRG2, NRIP1, NRTN, NT5DC2, NT5E, NTMT1, NTRK3, NUCB2, NXPH3, OASL, OCLN, OGFRL1, OLAH, ORAI1, OSR1, OSTM1, OVOL1, P2RX4, P3H3, P4HB, PABPC4, PABPN1, PAFAH1B1, PALS1, PAPSS1, PARD6B, PARK7, PARP9, PAWR, PBXIP1, PCMTD1, PCNA, PCP4, PDCD10, PDCD4, PDCD6, PDE4B, PDGFA, PDIA3, PDIA6, PDK4, PDLIM3, PDLIM4, PDLIM7, PDP2, PDPN, PDZK1IP1, PEBP1, PELI1, PERP, PFDN2, PGF, PGP, PHB1, PHF23, PHF5A, PHLDA1, PHLDA2, PHLDA3, PIK3R1, PIM3, PKIB, PLA2G12A, PLAAT3, PLAC8, PLAGL1, PLAT, PLAUR, PLEKHA4, PLEKHB1, PLEKHH3, PLET1, PLIN2, PLK2, PLK3, PLOD1, PLP2, PLPP2, PLPP3, PLSCR1, PLTP, PMP22, PNISR, PNRC1, PODXL, POGLUT1, POLR1G, POPDC2, PPAN, PPFIBP1, PPIF, PPP1CA, PPP1CB, PPP1R12A, PPP1R14A, PPP1R14B, PPP1R15A, PPP1R2, PPP2R1B, PRAG1, PRDX1, PRDX3, PRDX4, PRDX5, PRELP, PREX2, PRLR, PRNP, PROCR, PROM1, PRR27, PRR7, PRSS22, PRSS8, PSMA2, PSMA3, PSMA5, PSMA6, PSMB10, PSMB2, PSMB9, PSMD12, PSMD8, PSME2, PTGDS, PTGES, PTGES3, PTMS, PTN, PTPN1, PTPN2, PTPRF, PVR, PXDC1, PYCARD, QSOX1, RAB11A, RAB11FIP1, RAB1A, RAB25, RAB34, RAB7A, RAB7B, RALY, RAN, RANBP1, RANGAP1, RARA, RASA2, RASAL2, RASL11A, RASSF1, RB1, RB1CC1, RBM47, RBM7, RBP1, RBP7, RBPMS, RCAN1, RCL1, RCN3, RELL1, RELN, RFLNB, RGCC, RHOB, RHOQ, RHOV, RHPN2, RIOK3, RNASET2, RND1, RND3, RNF144B, RNH1, RNPS1, RPL14, RPL18, RPL24, RPL36AL, RPL37A, RPL5, RPLP0, RPLP1, RPN1, RPN2, RPS19BP1, RPS27L, RRAS, RRBP1, RSBN1, RSL24D1, RSPO1, RSRP1, RTN3, RTN4, S100A10, S100A6, SAMD4A, SAR1A, SARAF, SAT1, SBNO2, SCAMP2, SCARB1, SCD5, SCG5, SCNN1B, SDC1, SDC2, SDCBP, SDF2L1, SEC11C, SEC23B, SEC61A1, SEC61B, SEMA5A, SEMA6D, SERINC5, SERP1, SERPINB9, SERPINE1, SERPING1, SERPINH1, SESTD1, SFR1, SFRP1, SGCG, SH2D4A, SH3GLB1, SHROOM3, SIK1, SLBP, SLC11A2, SLC14A1, SLC1A1, SLC20A1, SLC25A25, SLC25A4, SLC25A5, SLC30A1, SLC30A4, SLC34A2, SLC38A2, SLC3A2, SLC50A1, SLC66A2, SLC6A14, SLC7A1, SLC7A11, SMAD7, SMAGP, SMAP1, SMARCA1, SMARCA2, SMIM22, SMOX, SMTN, SNCG, SND1, SNORC, SNRPD1, SNRPD3, SOCS1, SOCS3, SOD2, SOSTDC1, SPAG9, SPARC, SPCS2, SPCS3, SPHK1, SPINT1, SPINT2, SPRY1, SREBF1, SRGN, SRPK1, SRPX, SRRM2, SRSF2, SRSF5, SRSF6, SSBP3, SSPN, SSR2, SSR3, SSR4, ST14, ST3GAL4, STAP2, STARD10, STAT3, STEAP4, STK39, STK40, STOM, STRAP, STX3, SUB1, SVIL, SYNM, TACSTD2, TAF10, TAGLN, TAGLN2, TALDO1, TAOK3, TAPBP, TASP1, TBC1D9, TC2N, TCEAL9, TCP1, TECR, TF, TFAP2C, TFG, TGFB1I1, TGFB3, TGFBR3, TGIF1, TGIF2, TGM2, THBS1, THRSP, TIMM13, TIMM23, TIMP1, TIMP2, TIMP3, TINAGL1, TIPARP, TKT, TLN1, TM4SF1, TMA7, TMBIM4, TMBIM6, TMCC3, TMED10, TMED2, TMED9, TMEM123, TMEM200C, TMEM254, TMEM47, TMEM51, TMEM59, TMOD3, TMPRSS2, TMPRSS4, TMSB10, TMSB4X, TNFRSF12A, TNFRSF21, TNFSF10, TNS3, TOB1, TOB2, TOMM20, TOP1, TOR1AIP1, TOR2A, TP53, TP63, TPD52, TPM1, TPM2, TRAM1, TRAPPC6A, TRIB3, TRIL, TRIM29, TRIOBP, TRPS1, TSPAN12, TSPAN2, TSPAN3, TSPYL1, TSR1, TST, TUBA1A, TUBA1C, TUBB2A, TUBB4B, TUBB6, TWF1, TXNL1, TXNRD1, U2AF1, UAP1, UBC, UBE2D1, UBE2D3, UBE2L3, UBE2L6, UCP2, UFC1, UFM1, UGT1A1, UPK1B, URI1, USP16, USP54, USP6NL, VAPA, VASN, VAV3, VCAN, VCL, VDAC3, VIM, VMP1, VPS37B, VSIR, VTCN1, VWA1, WDR43, WFDC2, WIPF1, WNT10A, WNT11, WNT4, WNT5B, WNT6, XDH, YARS1, YBX3, YRDC, YWHAE, YWHAG, ZBTB10, ZC3H12A, ZC3H15, ZFAND2A, ZFAND5, ZFP36, ZFP36L1, ZFP36L2, ZNF296, ZWINT

Column: 41467_2022_35043_MOESM8_ESM.xlsx-SD_TGFBRi_cluster10-gene
Caption: cell expressing G2/M cell cycle phase markers (G2/Mhigh) or progenitor-like cells expressing alveolar markers (Elf**5**)  Supplementary Dataset 5
Genes (2032): A3GALT2, AADAT, ABCC9, ABCF1, ABI3BP, ACAA2, ACACB, ACADM, ACAT1, ACER2, ACKR3, ACLY, ACO2, ACOT2, ACOX1, ACP3, ACP5, ACRBP, ACTA2, ACTG1, ACTG2, ACTN1, ACTN4, ACTR2, ACTR3, ACY1, ACY3, ADA, ADAMTS1, ADAMTS12, ADAMTS2, ADAMTS3, ADAMTS4, ADAMTS9, ADARB1, ADCY3, ADCY5, ADCY6, ADGRG1, ADPRH, AEBP1, AFAP1L2, AFDN, AGA, AHCY, AHNAK, AIP, AKAP1, AKAP12, AKAP13, AKAP17A, AKAP6, AKAP9, AKIP1, AKIRIN1, AKR1B1, AKR7A2, ALCAM, ALDH2, ALDOA, ALDOC, ALKBH5, ALPL, ALYREF, AMD1, AMIGO2, ANGPT2, ANGPTL4, ANKMY2, ANKRD11, ANKRD17, ANKRD22, ANO1, ANO6, ANXA1, ANXA2, ANXA3, ANXA4, ANXA5, ANXA6, ANXA7, ANXA8, AOC3, AP2M1, APEX1, APOE, APOLD1, APP, AQP1, AQP5, AREG, ARF3, ARF4, ARFGEF1, ARG2, ARHGAP10, ARHGAP29, ARHGAP5, ARHGDIA, ARHGDIB, ARHGEF25, ARHGEF5, ARHGEF7, ARID5A, ARIH1, ARL2BP, ARL3, ARL4A, ARL5B, ARL6IP1, ARL6IP5, ARMCX3, ARPC1B, ARPC4, ARRDC1, ARRDC4, ART3, ASB2, ASH1L, ASMTL, ASPN, ATE1, ATF3, ATF4, ATF6, ATG101, ATG16L1, ATOX1, ATP10A, ATP10D, ATP1A1, ATP1B2, ATP2A2, ATP2A3, ATP2B1, ATP2B4, ATP2C2, ATP5MC2, ATP5ME, ATP5MF, ATP5MG, ATP5PF, ATP5PO, ATP6V0A1, ATP6V0C, ATP6V0D1, ATP6V1B1, ATP6V1B2, ATP6V1G1, ATRN, AVPR1A, AXL, B3GALNT1, B3GALNT2, B3GNT2, B4GALT5, BABAM2, BAG3, BAIAP2, BAIAP2L1, BAMBI, BANF1, BARX2, BASP1, BAZ1A, BAZ2B, BBX, BCAM, BCAR3, BCHE, BCL10, BCL7B, BCO2, BCR, BDP1, BEX3, BGN, BIN1, BIRC2, BIRC3, BLOC1S1, BMP2, BNIP3, BOK, BPTF, BRD1, BRIX1, BRK1, BRMS1, BRWD1, BSPRY, BTF3, BTG1, BTG3, BTN1A1, BZW1, BZW2, C1D, C1QBP, C1QTNF1, C1QTNF2, C1QTNF5, C1QTNF6, C1QTNF7, C1R, C1S, CABCOCO1, CACNA1H, CACYBP, CADM3, CADPS2, CALCRL, CALD1, CALM1, CALM2, CALM3, CALML3, CALR, CALU, CAMK1, CAMK2G, CANX, CAP1, CAP2, CAPG, CAPN2, CARD19, CASQ2, CAV1, CAV2, CAVIN1, CAVIN2, CAVIN3, CBLC, CBX6, CCDC120, CCDC80, CCDC88A, CCL2, CCL7, CCN1, CCN2, CCN3, CCND1, CCND2, CCND3, CCNG1, CCNL1, CCRL2, CCS, CCSER2, CCT2, CCT5, CD14, CD164L2, CD200, CD24, CD248, CD274, CD2AP, CD302, CD320, CD44, CD47, CD48, CD59, CD63, CD74, CD81, CD82, CD9, CD99, CDC42BPA, CDC42EP2, CDC42EP4, CDC42SE2, CDC50B, CDCP1, CDH1, CDH13, CDK11B, CDK14, CDK2AP1, CDKN1A, CDKN1B, CDO1, CDV3, CEACAM1, CEBPB, CEBPD, CELSR2, CENPL, CEP170B, CEP85L, CERCAM, CFI, CFL1, CFL2, CGNL1, CH25H, CHD1, CHD2, CHD4, CHD7, CHI3L1, CHIC2, CHKA, CHL1, CHMP2B, CHMP4C, CHN1, CHP1, CHPF, CHST1, CIAO2B, CILK1, CILP, CISH, CITED1, CKAP4, CKB, CKS1B, CLCA1, CLCN3, CLDN3, CLDN4, CLDN7, CLDN8, CLDND1, CLEC3B, CLIC1, CLIC2, CLINT1, CLMP, CLTA, CLTB, CLU, CMTM6, CMTM7, CMTM8, CNDP2, CNIH1, CNIH4, CNKSR1, CNN3, CNPPD1, COG4, COL12A1, COL15A1, COL17A1, COL18A1, COL1A1, COL3A1, COL4A1, COL4A4, COL4A5, COL5A1, COL5A2, COL5A3, COL6A1, COL6A2, COL9A2, COLEC12, COMTD1, COPZ2, COQ10B, CORO1C, COTL1, COX17, COX4I2, COX5A, COX6A1, COX6B1, COX6C, COX7A2, COX7A2L, COX7B, COX7C, COX8A, COXFA4, COXFA4L2, CP, CPE, CPED1, CPM, CPNE3, CPQ, CPXM2, CRABP2, CRB3, CREB3L1, CREB3L4, CREM, CRIM1, CRIP1, CRIP2, CRISPLD2, CRY2, CRYAB, CSF1, CSGALNACT2, CSK, CSN1S1, CSN2, CSN3, CSNK1D, CSPG4, CSRNP1, CSRP1, CSRP2, CST3, CST6, CTBP1, CTBP2, CTBS, CTDNEP1, CTDSP1, CTHRC1, CTNNBIP1, CTPS1, CTR9, CTSB, CTSC, CTSE, CTSF, CTSK, CTSL, CTSZ, CWC15, CWC25, CX3CL1, CXADR, CXCL1, CXCL10, CXCL14, CXCL16, CXCL2, CXCL3, CYB561, CYB5A, CYB5R3, CYCS, CYGB, CYP20A1, CYTH2, CYTH3, DAAM1, DAB2, DAGLB, DAPK3, DBI, DBNDD2, DBP, DCN, DCTN1, DCTN6, DCTPP1, DDAH2, DDIT3, DDOST, DDR1, DDX27, DDX46, DDX6, DEGS1, DENND2C, DENND5A, DES, DGAT1, DGKB, DHRS4, DIAPH1, DKC1, DLC1, DLGAP4, DLL1, DMD, DMP1, DMPK, DNAJA1, DNAJA2, DNAJB1, DNAJB2, DNAJB4, DNAJC21, DNAJC3, DNPH1, DOT1L, DPH3, DPM2, DPT, DSC3, DSG2, DSP, DSTN, DTD1, DUOX1, DUOXA1, DUSP1, DUSP14, DUSP22, DUSP3, DUSP6, DYNLL1, DYNLRB1, DZIP1L, EBF1, EBF2, EBF3, ECH1, ECHDC1, ECM1, EDNRA, EDNRB, EEF1A1, EEF1B2, EEF1D, EEF1G, EEF2, EEF2K, EFCAB14, EFEMP1, EFEMP2, EFHD1, EFHD2, EFNA1, EGFLAM, EGR1, EGR2, EHBP1L1, EHD1, EHD2, EHF, EID1, EIF2A, EIF2S2, EIF3A, EIF3B, EIF3C, EIF3F, EIF3G, EIF3H, EIF3L, EIF3M, EIF4A1, EIF4B, EIF5B, EIF6, ELF1, ELF3, ELF5, ELL2, ELN, ELOA, ELOC, EMCN, EMD, EMILIN1, EMP1, EMP3, ENC1, ENG, ENO1, ENPP3, ENTPD1, ENY2, EPAS1, EPCAM, EPHA2, EPHA4, EPHX1, EPS15, EPS8L2, EPSTI1, ERBB3, ERH, ERP29, ESAM, ESD, ESRP1, ETF1, ETNK1, ETS1, ETV4, EVA1B, EZR, F11R, F2RL1, F3, FABP3, FABP4, FABP5, FAHD2A, FAM107B, FAM110A, FAM110B, FAM162A, FAM174A, FAM177A1, FAM20C, FAM241A, FAM241B, FAM3C, FAM89B, FARP1, FASN, FAU, FBH1, FBLN2, FBN1, FBXL22, FBXL6, FBXO32, FCGRT, FDPS, FERMT2, FEZ2, FGD6, FGF2, FGF7, FGFR2, FGL2, FHL1, FILIP1, FILIP1L, FIS1, FKBP10, FKBP1A, FKBP4, FKBP7, FKBP8, FKBP9, FLII, FLNA, FLNB, FLOT2, FMC1, FMOD, FN1, FNBP1L, FNBP4, FOS, FOSL1, FOXC1, FOXC2, FOXS1, FRK, FRMD4B, FRMD8, FRY, FST, FSTL1, FTH1, FUCA1, FURIN, FUS, FXYD1, FXYD3, FXYD5, FZD4, G0S2, GABARAP, GABARAPL2, GADD45A, GADD45B, GADD45G, GALK1, GALNT16, GALNT18, GALNT3, GAPDH, GAS6, GATA3, GATAD2A, GBF1, GBP2, GCNT2, GCSH, GDA, GDI1, GEM, GET3, GET4, GFPT1, GFPT2, GFUS, GGH, GGNBP2, GGTA1, GHITM, GJA1, GJA4, GJB2, GJC1, GK, GLO1, GLUD1, GLUL, GMNN, GMPR, GMPR2, GNA12, GNAI2, GNG13, GNG5, GNL2, GNL3, GOLGA4, GOLPH3, GP2, GPC3, GPI, GPR180, GPRC5C, GPSM3, GPX1, GPX2, GPX3, GPX4, GPX7, GPX8, GRB10, GRIFIN, GRINA, GRIP2, GRPEL2, GSK3B, GSN, GSTA4, GSTP1, GTF2F2, GTF2H1, GUCY1A1, GUCY1A2, GUCY1B1, GUK1, GYG1, GYPC, H1-4, H3-3B, H4C2, HACD1, HACD2, HADHB, HAS1, HAS2, HBEGF, HDAC1, HDGF, HDGFL2, HDGFL3, HECTD1, HERPUD1, HES1, HEXIM1, HEY2, HEYL, HIF1A, HIGD1A, HIGD2A, HINT2, HIP1, HIVEP3, HK2, HLX, HMGB1, HMGB2, HMGCS2, HMGN3, HMOX1, HNRNPA1, HNRNPA3, HNRNPAB, HNRNPF, HOOK1, HOPX, HOXC8, HRC, HS3ST1, HSBP1, HSP90AA1, HSP90AB1, HSP90B1, HSPA1B, HSPA2, HSPA4, HSPA5, HSPA8, HSPA9, HSPB1, HSPB2, HSPB6, HSPB8, HSPD1, HTRA1, HTRA3, HYPK, IAH1, ICA1, ICAM1, ID1, ID2, ID3, ID4, IDH2, IDH3G, IDI1, IFI30, IFIT2, IFITM1, IFITM3, IFRD1, IFT20, IFT43, IGBP1, IGF1, IGF2, IGFBP2, IGFBP3, IGFBP4, IGFBP6, IGFBP7, IGSF3, IGSF8, IKBIP, IL17B, IL17D, IL18, IL4R, IL6, IL6R, ILK, IMPDH2, INHBA, INPP1, INPP4B, INPP5A, INPP5B, INPP5F, INSIG1, IPO7, IRAG1, IRF1, IRF6, IRS2, IRX1, IRX3, IRX5, ISCA1, ISCU, ISG20, ITGA1, ITGA5, ITGA6, ITGA7, ITGB1, ITGB1BP1, ITGB6, ITIH3, ITM2A, ITM2B, ITM2C, ITPR1, ITPR2, ITPRID2, IVNS1ABP, JAG1, JAK2, JAM2, JAM3, JDP2, JPT1, JPT2, JUN, JUNB, JUP, KANK1, KANK2, KCMF1, KCNAB1, KCNB1, KCNH1, KCNJ8, KCNK1, KCNK5, KCNN4, KCTD10, KDM1A, KDM5A, KDM5B, KDM6B, KIF1B, KIF5B, KIT, KITLG, KLC3, KLF13, KLF4, KLF5, KLF6, KLF9, KLHDC8B, KLHL23, KLHL32, KMT2A, KPNA1, KRAS, KRT14, KRT15, KRT17, KRT18, KRT19, KRT23, KRT5, KRT7, KRT8, KRTCAP3, KTN1, LAD1, LALBA, LAMA2, LAMA4, LAMA5, LAMB2, LAMB3, LAMC1, LAMC2, LAMP1, LAMP2, LAPTM4B, LBH, LBP, LCN2, LDB2, LDB3, LDLR, LGALS1, LGALS3, LGALS7, LGALSL, LGMN, LHFPL2, LHFPL6, LIMA1, LIMS2, LIX1L, LMCD1, LMNA, LMO1, LMO2, LMO4, LMOD1, LOX, LOXL1, LOXL2, LPAR1, LPIN2, LPL, LRATD1, LRP1, LRP6, LRRC32, LRRC8C, LRRFIP1, LSM12, LSR, LTBP1, LUC7L3, LUM, LUZP1, LXN, LY6E, LYAR, LYPD3, LYSMD2, LZTS2, MACROH2A1, MAFB, MAFF, MAFG, MAFK, MAGED1, MAGED2, MAGI3, MAGT1, MAN1A2, MANBAL, MAP1A, MAP1B, MAP1LC3A, MAP3K20, MAP3K7CL, MAP3K8, MAP4, MAP7, MAPKAPK3, MARCKSL1, MARK1, MARVELD1, MAT2A, MBD2, MBP, MCAM, MDK, MDM2, MED13L, MED21, MED23, MEDAG, MEF2A, MEF2C, MEOX2, MET, MEX3C, MFAP2, MFAP5, MFF, MGAT1, MGAT2, MGLL, MGP, MGST1, MGST2, MGST3, MIA, MID1IP1, MIDEAS, MIEN1, MKNK2, MLF1, MMD, MME, MMP2, MNDA, MPC1, MPC2, MPRIP, MPZL1, MPZL2, MPZL3, MRFAP1, MRGPRF, MRPL13, MRPL18, MRPL33, MRPL34, MRPS33, MRPS34, MRPS9, MRTO4, MSN, MSRB1, MSRB3, MSX1, MT-ND6, MT3, MTAP, MTFR1L, MTMR7, MTSS1, MTUS1, MUC15, MUSTN1, MXD4, MXRA8, MYADM, MYBBP1A, MYC, MYD88, MYH11, MYH14, MYL1, MYL6, MYL9, MYLK, MYO10, MYO1D, MYO6, MYOCD, N4BP1, NAA38, NACA, NAF1, NAMPT, NAP1L1, NAPA, NASP, NAXD, NBEAL1, NBL1, NCOA7, NDEL1, NDFIP2, NDN, NDRG1, NDRG2, NDUFA10, NDUFA12, NDUFA13, NDUFA2, NDUFA5, NDUFA6, NDUFA7, NDUFA8, NDUFAF8, NDUFB10, NDUFB11, NDUFB2, NDUFB3, NDUFB4, NDUFB6, NDUFB7, NDUFB8, NDUFB9, NDUFS2, NDUFS5, NDUFS7, NDUFV2, NECTIN1, NECTIN2, NECTIN4, NEDD4L, NEDD9, NEK6, NENF, NEURL3, NEXN, NFE2L2, NFIB, NFIL3, NFKBIZ, NGF, NHERF2, NHSL1, NIBAN1, NID1, NIFK, NINJ1, NIP7, NIPSNAP3B, NIT2, NKAPD1, NMD3, NME1, NME2, NME3, NNAT, NNT, NOL3, NONO, NOP10, NOP14, NOP56, NOP58, NPC2, NPDC1, NPM1, NPTN, NPY1R, NQO1, NR1H2, NR1I4, NR2F2, NR4A1, NR4A2, NR4A3, NRARP, NRDC, NRG1, NRGN, NRIP1, NRP1, NRP2, NRTN, NT5E, NTF3, NTMT1, NTRK2, NTRK3, NUCB2, NUCLEOLIN, NUDT21, NUDT4, OAF, OASL, OAT, OAZ1, OCEL1, OCLN, OGFRL1, OGN, OLA1, OLAH, OLFML1, OLFML2B, OLFML3, OST4, OSTF1, OSTN, OTOS, OVOL1, OXA1L, OXCT1, OXSR1, P2RX1, P2RX4, P3H1, P3H3, P4HA1, P4HA2, P4HB, PABPC1, PABPC4, PABPN1, PACSIN2, PAFAH1B3, PALD1, PALM2AKAP2, PALS1, PAM, PAPSS1, PARD6B, PARM1, PARP3, PARP9, PARVA, PAWR, PBXIP1, PCDH19, PCOLCE, PCP4, PCP4L1, PDCD10, PDCD4, PDCD6IP, PDE12, PDE1A, PDE3A, PDE4B, PDE4DIP, PDE6D, PDGFA, PDGFRA, PDGFRB, PDGFRL, PDHA1, PDIA3, PDIA6, PDK4, PDLIM1, PDLIM3, PDLIM4, PDLIM7, PDPN, PDZK1IP1, PEA15, PEAR1, PEBP1, PELI1, PERP, PFKM, PFN1, PGAM2, PGRMC1, PHB1, PHB2, PHC2, PHF14, PHGDH, PHLDB2, PICALM, PIGX, PIK3CA, PIK3R1, PIM3, PIN1, PIP5K1A, PIP5K1B, PITHD1, PJA1, PJA2, PKD2, PKDCC, PKIB, PKIG, PKP3, PLA2G12A, PLAAT3, PLAC8, PLAC9, PLAGL1, PLAT, PLAU, PLAUR, PLCB4, PLCE1, PLEC, PLEKHA2, PLEKHA3, PLEKHB1, PLEKHB2, PLEKHF1, PLEKHJ1, PLEKHO1, PLET1, PLIN2, PLK2, PLK3, PLN, PLP2, PLPP1, PLPP2, PLPP3, PLS3, PLSCR1, PLVAP, PLXDC2, PLXNA2, PLXNB2, PLXND1, PMEPA1, PMP22, PMVK, PNISR, PNKD, PNN, PODXL, POFUT2, POLD4, POLR1F, POLR1G, POLR1H, POLR2F, POMT2, POSTN, PPAN, PPARD, PPARG, PPDPF, PPIA, PPIB, PPIC, PPIF, PPP1CB, PPP1R10, PPP1R11, PPP1R12A, PPP1R12B, PPP1R12C, PPP1R14A, PPP1R14B, PPP1R15A, PPP1R1A, PPP1R2, PPP1R3D, PPP2R1B, PPP2R3A, PPP2R5A, PPP3CA, PRAG1, PRC1, PRDM1, PRDM16, PRDX1, PRDX2, PRDX4, PRELP, PRICKLE1, PRKACA, PRKAR1A, PRKCI, PRLR, PRNP, PROCR, PROM1, PRP4K, PRPF38A, PRPF38B, PRPF40A, PRR27, PRRX1, PRRX2, PRSS22, PRSS23, PRSS8, PRXL2A, PSAP, PSMA4, PSMA5, PSMB10, PSMB6, PSMB9, PSMC2, PSME1, PSME2, PSME4, PTGDS, PTGES, PTGES3L, PTGIR, PTGR3, PTGS2, PTH1R, PTMA, PTMS, PTP4A1, PTP4A3, PTPRA, PTPRK, PTPRZ1, PTTG1IP, PTX3, PUM1, PURB, PVR, PXDC1, PXN, PYGM, QPRT, QSOX1, RAB11B, RAB11FIP1, RAB20, RAB21, RAB25, RAB28, RAB31, RAB4A, RAB7A, RAB7B, RABEP1, RABGEF1, RAC1, RACK1, RALBP1, RALGDS, RALY, RAMP1, RAMP2, RAN, RANGAP1, RAP1A, RAP1GAP, RAP2C, RARRES2, RASA4, RASD1, RASGRP2, RASL10A, RASL11A, RASL11B, RASL12, RASSF1, RASSF3, RASSF4, RB1CC1, RBBP6, RBM18, RBM24, RBM47, RBMS1, RBP1, RBPMS, RBPMS2, RCAN1, RCAN2, RCL1, RCN3, RCSD1, RECQL, REEP3, RELA, RELN, REM1, REM2, RERGL, REST, REXO2, RFK, RFLNB, RFTN1, RGCC, RGS16, RGS3, RGS4, RGS6, RHEB, RHOA, RHOB, RHOC, RHOJ, RHOQ, RHOV, RHPN2, RIDA, RIF1, RILPL1, RIN2, RIPK1, RIPK3, RIPK4, RNASEH2A, RNASET2, RND3, RNF125, RNF187, RNF19B, RNF7, ROCK1, ROCK2, RPH3AL, RPL10, RPL10A, RPL11, RPL12, RPL13, RPL13A, RPL14, RPL15, RPL17, RPL18, RPL18A, RPL19, RPL22L1, RPL23, RPL23A, RPL24, RPL26, RPL27, RPL27A, RPL28, RPL29, RPL3, RPL31, RPL32, RPL34, RPL35, RPL36, RPL36A, RPL36AL, RPL37A, RPL4, RPL41, RPL5, RPL6, RPL7, RPL9, RPLP0, RPLP1, RPS10, RPS11, RPS12, RPS15, RPS15A, RPS16, RPS17, RPS18, RPS2, RPS20, RPS21, RPS23, RPS24, RPS27, RPS27A, RPS27L, RPS28, RPS3, RPS3A, RPS4X, RPS5, RPS6KA1, RPS6KA3, RPS7, RPS8, RPSA, RRAD, RRAS, RRS1, RSF1, RSPO1, RSRP1, RTN1, RTN4, RTN4RL1, RUNX1, RWDD1, RXYLT1, S100A10, S100A11, S100A16, S100A4, S100A6, S1PR1, S1PR3, SACK1H, SACS, SAR1A, SAV1, SBNO2, SBSN, SBSPON, SCAND1, SCARB2, SCG5, SCHIP1, SCN1B, SCNN1B, SCNN1G, SCOC, SCPEP1, SDC1, SDC2, SDC4, SDCBP, SDF2, SDHA, SDHAF1, SDHAF2, SDHB, SDHC, SEC11C, SEC61B, SEC61G, SELENOH, SELENOM, SERBP1, SERF2, SERINC2, SERINC3, SERPINB5, SERPINB9, SERPINE2, SERPINF1, SERPING1, SERPINH1, SERTAD1, SERTAD4, SESTD1, SF3B1, SFN, SFRP1, SFT2D1, SFT2D2, SGCA, SGCE, SGCG, SH2D4A, SH3BGRL3, SH3GL1, SH3GLB1, SH3GLB2, SH3YL1, SHISA5, SHOX2, SHROOM3, SIK1, SIK3, SIRT2, SKIL, SLC12A2, SLC12A4, SLC14A1, SLC16A1, SLC1A1, SLC1A5, SLC20A1, SLC22A2, SLC22A3, SLC25A25, SLC25A28, SLC25A4, SLC2A1, SLC2A4, SLC30A4, SLC34A2, SLC35H1, SLC38A2, SLC39A1, SLC3A2, SLC44A1, SLC44A2, SLC48A1, SLC50A1, SLC66A2, SLC6A14, SLC7A11, SLC7A5, SLCO3A1, SLFN5, SLIT3, SLMAP, SLTM, SMAD7, SMAGP, SMAP2, SMARCA2, SMARCA5, SMARCC1, SMARCD2, SMARCD3, SMC3, SMDT1, SMIM11, SMIM12, SMIM22, SMOX, SMPD1, SMTN, SMYD2, SNAI1, SNCG, SNN, SNORC, SNRPB2, SNRPD1, SNRPD2, SNRPE, SNTA1, SNX17, SNX18, SOCS5, SORBS1, SORBS2, SORT1, SOWAHC, SOX5, SOX6, SOX9, SPARC, SPARCL1, SPCS2, SPEG, SPEN, SPINK8, SPINT1, SPINT2, SPON2, SPOP, SPRYD7, SPSB1, SPTAN1, SPTBN1, SQSTM1, SREBF1, SRGN, SRL, SRPK1, SRPK2, SRPX, SRRM1, SRSF11, SRSF3, SRSF7, SSBP3, SSPN, SSR2, SSR4, ST14, ST3GAL4, ST6GALNAC2, STAP2, STARD3, STARD4, STAT3, STBD1, STEAP4, STK38L, STMN1, STN1, STOM, STRBP, STUB1, STX3, STX4, SUCLG1, SUCO, SULF2, SULT1A1, SUMO1, SUSD2, SVIL, SYNCRIP, SYNM, SYNPO2, SYTL1, TACC1, TACC2, TACSTD2, TAF10, TAF3, TAGLN, TAGLN2, TALDO1, TANC2, TANK, TAPBP, TAX1BP1, TBC1D2B, TBC1D9, TBX15, TC2N, TCEAL9, TCERG1, TCF4, TCF7L1, TCF7L2, TCTA, TEAD2, TECR, TENT5A, TES, TESC, TEX264, TF, TFAP2A, TFAP2B, TFAP2C, TFIP11, TFPI2, TFRC, TGFB1I1, TGFB2, TGFB3, TGFBI, TGIF1, TGM2, THBD, THBS1, THBS2, THOC7, THRA, THRAP3, THRSP, TIFA, TIMCC, TIMM13, TIMP1, TIMP2, TIMP3, TIMP4, TINAGL1, TIPARP, TJP2, TKT, TLN1, TM2D1, TM2D2, TM4SF1, TM9SF3, TMBIM6, TMC4, TMCC3, TMCO1, TMED10, TMED3, TMED9, TMEM109, TMEM132A, TMEM140, TMEM150A, TMEM165, TMEM176A, TMEM176B, TMEM183A, TMEM208, TMEM254, TMEM263, TMEM38B, TMEM43, TMEM51, TMEM59, TMEM63B, TMEM88, TMOD3, TMPRSS2, TMPRSS4, TMSB4X, TMX4, TNFAIP6, TNFRSF11A, TNFRSF12A, TNFRSF1A, TNFRSF21, TNFSF12, TNS1, TOMM20, TOMM7, TOP1, TOR1AIP1, TOR2A, TP53BP2, TP53I11, TP53INP2, TP53RK, TPBG, TPD52, TPD52L1, TPGS1, TPM1, TPM2, TPM3, TPPP3, TPST1, TPST2, TPT1, TRAF4, TRAPPC6A, TRARG1, TREX1, TRIB1, TRIM27, TRIM29, TRIM33, TRIM35, TRIM47, TRIM63, TRIP11, TRIP6, TRIR, TRPC6, TRPS1, TRPV2, TSC22D1, TSC22D3, TSEN34, TSPAN2, TSPAN3, TSPAN9, TSPYL1, TSR1, TTC27, TTC28, TTC3, TTC39A, TTC7A, TTC7B, TTLL7, TUBA1A, TUBA1B, TUBA1C, TUBA4A, TUBB2A, TUBB6, TUSC3, TWF1, TWIST1, TWSG1, TXN, TXN2, TXNDC12, TXNDC17, UACA, UAP1, UBA52, UBC, UBE2N, UBE2Q2, UBE2R2, UBE2S, UBL5, UBXN4, UCP2, UFM1, UGCG, UGDH, UGP2, UNC45A, UNG, UQCC2, UQCR10, UQCR11, UQCRC1, UQCRQ, USP2, USP37, USP38, USP54, UTP23, UTRN, VAMP2, VAMP3, VCAM1, VCL, VDAC3, VDR, VGLL4, VIM, VKORC1, VLDLR, VMP1, VPS28, VPS29, VPS37B, VSTM4, VTCN1, VWA1, WAPL, WBP1L, WDFY1, WDR1, WDR43, WEE1, WFDC1, WFDC2, WIPI2, WNK1, WNT4, WNT5B, WSB1, XDH, XIRP1, YBX1, YES1, YWHAB, YWHAE, YWHAZ, YY1, ZBED5, ZBTB7A, ZBTB7C, ZC2HC1A, ZEB1, ZEB2, ZFAND3, ZFAND5, ZFHX3, ZFP36, ZFP36L2, ZMYM5, ZNF106, ZWINT, ZYX
